Source: Rummagene, which extracts columns of genes from supplementary tables. Genes are given as human symbols even where the study used another organism, and not in the table's order.

Genes (13): NIPA1, SLC41A1, NIPAL4, TRPM6, TRPM7, ATP13A4, SLC41A3, NIPA2, SLC41A2, NIPAL1, ATP13A2, MRS2, MMGT1
Column: ijms-25-08425.nxml-Table_1-Mg2_Transporting_System

Paper: PMC11312984
